Paper: PMC9348664
Source: Rummagene, which extracts columns of genes from supplementary tables. Genes are given as human symbols even where the study used another organism, and not in the table's order.

Column: LSA-2022-01377_SdataF2.2.xlsx-unprocessedMSData1_Figure2A-Gene_Symbol
Genes (1910): POLR2C, UBE3A, EEF1E1, ATP5PF, NUCB1, SLAIN2, PSMA6, NDUFV1, BAP1, GTF3C4, TPM3, CLCC1, KRT10, WDHD1, MYO5A, CDC42SE1, MRPL48, TMC8, PFKP, FAF2, ACADM, RAD21, SPTAN1, SSR1, RPUSD3, DDX54, RER1, EHD4, KRT14, VPS33A, GRB2, CSNK2B, TMX1, ATP6V1E1, C12orf43, PSMA1, MCM8, TBC1D16, POLR2I, ZC3H18, MYH9, GADD45GIP1, USP15, SLC25A46, TRIM32, VDAC1, MCCC2, EPB41L3, BTAF1, NSUN2, ARHGEF15, RTKN, ACBD5, EIF3M, TXN2, HP, TAF2, PEX3, GOLIM4, XRN2, MRPS18A, ARHGEF10, NQO1, GNL3, SEC22B, CTSD, MRTO4, HYOU1, PRRC2A, RPS18, DHCR24, PHB1, LARP1B, BUB3, SSR4, MRPL12, FAR1, MACROD1, RAB15, AP2M1, VAT1, DNAJB6, SLC3A2, HSPA4, SMU1, DERL2, JPH3, UTP14A, SLC25A15, PSMD10, SLC39A7, DDX46, FBXO21, LUC7L2, OAT, HSPD1, KRT5, NCAPH, MRPL53, CORO1C, PPFIBP2, RUVBL1, UBAP2L, NDUFS7, RBM34, UQCC5, CHTOP, RAB7A, ENSA, CALU, ATAD3A, ALB, PRKAR1A, TIMM21, PAICS, SNW1, SNRPA1, CLIP1, SNRPD1, SLC25A6, HIRIP3, LMNB1, PSMB7, SRSF2, EFS, MMGT1, PCBP1, EIF3K, PSMD9, MAP7D3, COPS5, ORMDL2, BAZ1A, NACA, USP36, PTPMT1, CPPED1, MRPL40, NRDE2, CPSF1, MRPL4, MAPKAPK5, SPRYD7, VIM, EIF2AK4, PIK3R4, EDEM3, MTMR6, DIDO1, ENO1, MAGED2, EIF3G, NUP210, NOP2, SCCPDH, MEAF6, YWHAZ, STK24, H2AZ1, IPO7, RTN4, RPS28, RPL30, TPM4, METTL9, FAM91A1, ELOVL1, UBE2L3, ALKBH5, SLC35D1, TBC1D10B, ELOVL5, FARSA, ATP6V1B2, FAM76A, RGS9, SERF2, CARS1, CCDC50, MEPCE, U2SURP, PSMA3, PSMB4, CNOT1, HSDL1, TPP1, OSBPL8, PPIA, SPIN3, LSG1, AMBRA1, ABCB7, NCAPG, SPTY2D1, SRSF3, SPIN1, ACOT7, ACOT9, HADHA, MAN1B1, RPL13, RPS15A, EIF3I, SNRPD3, ARFGEF1, YWHAB, TOMM22, GOLGA2, TMEM214, DDX55, TAB3, SNRNP27, APEX1, SEPTIN7, RNF40, ADNP, MCM2, MBP, RRP1B, PPIL4, PCYOX1L, TPR, PPP1R10, UBR5, THNSL1, HDAC3, FXR1, DDA1, EEF1B2, ICMT, SSBP1, PRPSAP1, SNAPC1, EIF1AY, USP39, MMP14, BSG, RTN3, EIF3A, CERS2, MAEA, ALDH1B1, KRT9, PMPCB, SPTLC2, NAT10, WBP11, ANXA1, POLR2B, PRAME, HNRNPH2, CWC27, SF1, DHX30, SF3A3, SARNP, MLPH, CKAP5, MRPS12, NUDCD1, TUBB4B, DCAF13, LGALS3BP, TMOD3, COPS3, SLC4A7, ZC3H4, SSB, AHNAK2, CHD4, CCDC124, GREB1, LSM2, COPG1, EWSR1, AMMECR1L, HEXB, LEMD3, SLC4A2, MRPS30, NOA1, LMF2, SLC25A10, GTF3C3, CWF19L2, P4HA2, RAC2, IDH3B, MIA3, PHGDH, ADRM1, NSUN4, PPIL3, SLC25A3, BOLA3, XRCC6, NUCB2, ELMO1, DBT, DHX16, GPATCH4, MTHFD2, AP3D1, DNAJA3, STEEP1, HDGF, TGFB1, HNRNPD, AP1S2, LRRC47, C1orf174, SMC2, ANKFY1, SART3, IPO8, OBI1, HSPA9, GRSF1, RPL9, RPAP3, GDF15, NT5DC2, HK2, SNX8, GNB3, SERPINH1, FAM32A, PPP2R2A, MTMR14, RABEP1, CLPTM1L, IGFLR1, VPS11, MRPL13, TUBB, ZNF24, RNH1, RPS23, LDLR, POU3F2, RAB3IL1, ATAD3B, RCC1, SCFD2, DDX21, ATP5F1E, LAMB1, RPL13A, RPS27L, LGMN, IDH2, PSRC1, SYNRG, TOMM34, CCNT2, ROCK1, DCTN2, ARL2, SLU7, P4HB, PLCH1, LSM11, GPNMB, ZCCHC17, HSPA5, CHRM4, RAB33A, CDK12, EMC7, CDK11A, KPNB1, MTCL2, NUDT21, RPL22, ALDH5A1, HTATSF1, CLTC, HAGH, KIF11, THOC3, ABI1, DHX9, AFG3L2, OTUD3, PTPN11, KRT2, DHX38, TFIP11, RBM10, PRPF38B, TAF12, C5orf24, CLIC1, CHCHD1, PPP1CB, EPRS1, CEP170, MRPS25, RPS14, RAB38, ACTC1, BTF3, RPS20, FBLIM1, POLR2E, DHCR7, APP, AKR7A2, GNL1, POLDIP3, DNAJB11, CRYBG3, ATP5F1D, PC, ARAP1, PAAF1, QSOX2, SLC16A6, ZNF593, SF3A1, CDK13, ATP2C1, NCAPD2, PPP6C, SUB1, ANKRD28, CARS2, IMP4, PSPC1, KRT1, ATXN10, SNRNP70, POLR1D, CTR9, ACLY, ECHDC1, GPD2, CSNK2A1, ERH, CUL2, PFN1, MRPS15, LEO1, C1QBP, RPS21, API5, DUT, RPL27, GUF1, PRPS2, SUPT16H, RBM33, DNAJB14, RIF1, MRPL27, SCPEP1, QPCTL, SMCHD1, CISD3, RPL32, SNRNP200, PINX1, AAR2, RPL4, SMC1A, GNL3L, DYNLRB1, SLC4A1AP, CMC1, IARS2, PSMC6, MYH10, SYF2, LMNA, LRCH1, SON, CAPZB, HMGXB4, CCT4, RAP1B, SNAP29, UBAC2, UBE2D3, FKBP3, POLR2L, PPFIBP1, TCEANC2, NOC4L, DEK, MPG, PDP1, MECP2, RFC2, SNTB2, ACTL6A, MRPL24, PSMA5, VMP1, EIF1, KLC2, CDC42EP4, TBL1XR1, IFI16, MAFF, CCDC59, ARK2N, TMED10, MBD3, COX5B, GPX8, PHLDA2, CNN3, RPN1, ARF3, TIMM13, SFSWAP, HNRNPUL1, SCD, MRPS10, YRDC, DHX36, WDR46, ZNF706, YME1L1, RPS29, RETSAT, CDC73, CAPZA1, GGH, ACAA1, NSF, CLNS1A, DHDDS, RAN, CBLN1, DCTN1, VCP, MCM5, FKBP1A, DYRK1A, EIF2AK3, PGRMC2, FLII, ROCK2, PSMD2, PAK1IP1, DHRS7B, GATAD2B, SDK1, PDIA3, RPL35, YPEL5, NUP93, OXA1L, WDFY2, PFKL, THRAP3, MPV17, NHERF2, PREB, ATP5PB, WDR82, TMA7, HUWE1, RPS6, CSRP1, S100A6, SF3B2, SRA1, XRCC5, PTDSS1, MCM4, NONO, MIMS1, MAX, TXNDC5, GCDH, PDPR, SNRNP48, LARP1, PRMT5, PRCP, PURB, ADAM10, SLC25A22, FASTKD2, PEPD, NECAP1, CSGALNACT2, ZC3H8, SNRPD2, EIF4G1, PGAM5, COPE, EIF3J, EIF4A3, GTF2F2, ZGPAT, RPS3A, PFDN2, RIOK1, EGF, MRPL44, NDUFA8, GET4, DNAJC7, EPB41L5, MRPL1, HYCC1, GAPDH, LTV1, LRP1, FARP1, CSNK1A1, IL1RAP, TKT, PKM, SSRP1, RPL23, SND1, MYOF, CHID1, HNRNPA0, RBX1, DDX42, PRPS1, PEG10, ABCB6, MMS19, RBM39, DARS2, LGALS3, PSMC1, EFTUD2, EIF4H, LSM4, CHD1, LRCH4, SLC25A13, STMN1, PIN1, NDUFA11, SNRPB, HNRNPF, RPL26, AMPD2, MBD2, RCN1, MYO1B, HDAC1, DCAF7, WDR77, YWHAG, YWHAH, ZEB2, ATP5F1A, ARMCX3, RAB14, TPX2, TRIM45, HSD17B11, SCN2A, CCR1, TAMM41, MTHFD1L, STUB1, FIP1L1, GTSE1, FLNB, H1-2, NDUFAF4, EXOC2, NUP133, GXYLT1, RECQL, YY1, XPO5, RBFA, MRPS31, HEXA, MRPS9, PPP1CC, MRPL41, RHBDD2, G3BP2, AK3, DNMT1, HSP90B1, CCT7, CDK2AP1, TRIM4, MCM7, DPY19L1, ELP3, CTNNA1, EIF3C, U2AF2, PYGL, CIRBP, CPSF7, APOB, UQCRFS1, DNAJC13, PRPF19, MAPK1, RHOT2, MYO10, DYNC1I2, TUBB4A, RBMX2, FLNA, PPFIA1, PABPC1, POLDIP2, COP1, SRSF11, TRIP13, SCO1, NAGK, ABCF1, NOLC1, NSA2, SPCS2, PSMD8, MRPS6, TUBG1, DHX8, AGPAT2, CCDC86, PTPN1, AMBP, MRPL54, DCTN6, RPS15, FAM204A, PRKCSH, IMPDH2, UFL1, TARDBP, SUMF1, CCNL2, PSMD4, PDAP1, SMARCE1, CRIPT, TRMT112, THEM6, CDK11B, NCOR1, KHSRP, UTP3, SUZ12, ANAPC1, SNTB1, SEC24C, WDR26, SRP72, IDH3A, RNF20, TRIM33, DKC1, MCM3, DNAJC10, SLC25A11, LSM7, ATP2A2, PRPF38A, KATNA1, MRPS18B, PHF6, SRSF9, CBX8, ARF4, COA4, RPL36A, POLR2H, NOD2, DPY30, EEF1A1, ESF1, FHL2, ALG1, SMC3, PA2G4, S100A10, RPL27A, SMARCC2, CBX4, MOB2, PHC2, DGCR8, POLD3, NEU1, DDB1, RCN2, EIF3E, BBX, GNL2, RP9, MRPL21, TAB2, CAPRIN1, FTSJ3, TNPO1, RBM17, PSME3, ERAL1, PROSER1, PLS3, VPS18, SLC7A6OS, ST3GAL4, TUBA1A, ARMC8, RAB5C, BCAS3, REDIC1, BAG6, TFG, SNRPF, SUMO1, PIP4K2A, PPIL1, PRKRIP1, ACSL1, COX16, CYC1, MAP7, MORF4L2, KHDRBS1, AVEN, SLIRP, DROSHA, HMGB2, KIF4A, STRAP, KPNA3, C9orf78, UGDH, NUCLEOLIN, PTS, FAM76B, ARHGAP42, SF3B4, CSNK2A2, UNC45A, SLC7A5, ATXN2L, CNP, PSMD14, ACTR10, COPS6, AMD1, PES1, MRPS14, HNRNPM, PFKFB3, MTFMT, SLC39A9, SORT1, CDIPT, SLC1A5, PIN4, AHCYL1, DTWD2, DNAJA1, RBIS, SMNDC1, AGPAT5, MTA3, RBM3, TAB1, TCF25, RHBDF2, VWA1, CDC42SE2, ACOX1, EIF3D, ATP6V1H, UBIAD1, DYNC1H1, EMC1, CRYZ, DDX56, RTF1, RPSA, SDF4, TRMT11, TICRR, TTC4, RB1CC1, SRP68, MAT2A, TIMM44, EXOC1, EIF2S1, SLC27A3, ATP5MG, BMS1, HNRNPA2B1, PCMT1, HPX, HEATR5B, PSAP, RPS19BP1, COX6C, COL4A2, CDK1, NAMPT, MTMR9, PRIM2, WARS1, ITGB8, ANXA6, IMPDH1, SKA1, HSPH1, GPX1, TRPT1, MAP7D1, LRRFIP2, SEC61G, TACC3, SPAG9, VWA8, RSRC2, SNRNP40, TRIM5, RPS11, MTHFD1, CMSS1, TMCO1, ARCN1, DNAJC8, RANBP9, UBR4, ALYREF, CD1C, RPS2, CYTH3, NUMA1, SF3B5, SRP54, SEC23A, RPS12, PSMD12, WRNIP1, EPS15, DDX3Y, CAPG, ARHGAP21, HDLBP, HSPG2, FRG1, CTSB, BRSK1, ATP1A1, VAC14, LRRFIP1, TRIO, MRPL15, RBM6, RPL15, PLOD1, PRPF8, NUFIP2, HDAC2, SOX10, RARS1, EXT2, PARK7, MRPL33, RBBP7, TRIM21, LRPAP1, SUN2, SREK1IP1, HS2ST1, CCDC88A, HSPB1, ACP1, NF2, SLC25A4, PSMB2, TSPO, SDHA, TCEA1, WDR11, SERBP1, MKLN1, MYBBP1A, SH3PXD2A, POR, LRRC18, CSRP2, CEP72, PCNA, GIGYF2, DNAJA2, OTUD4, COPZ1, RPL12, TECR, CCT2, RABGEF1, ADISSP, RPL10, SLTM, POLR1F, RPL37A, DCTN4, TUBB3, ETF1, CLPB, RPL8, ACTN4, HNRNPH1, DDX3X, NAF1, MRPL45, CISD2, LUC7L, GFM1, PHAX, RPS3, PYCR2, ERGIC3, C19orf53, MRPL49, DSTN, MRPL3, PSMD6, BRIX1, EEF2, BOD1L1, MDH2, NOL7, SUCLA2, RNF2, PURA, ABCF2, MRPL34, ZNF277, RPL24, USO1, LRCH3, HMGN2, PPM1G, TARS2, YTHDC1, USP48, KLF16, NDUFS5, MAP4, SF3A2, FEN1, CCT5, GNS, UGT8, CNPY2, PTBP1, GATAD2A, CIT, MRPS34, ANXA5, SLX9, NIPSNAP1, DAP3, PSMA7, RPS5, ATP1B3, RPS4Y1, SLC16A3, PHLDA1, LZTS1, SRRM2, ACTR1A, UXS1, NOP9, KPNA2, PLK1, EZR, TIMM17A, DDX5, TCOF1, DOCK7, SEC63, TENT4B, NTHL1, HIGD1A, RPL31, ERLEC1, HNRNPU, TOR1AIP1, MGA, PRKDC, NUCKS1, NOP58, C11orf58, CALR, HNRNPK, LARP7, CRKL, C1orf35, PRDX6, ACAP2, MYL6, ILF3, MRPL42, MAPK6, EXOSC4, COXFA4, EIF4A1, KTN1, CLINT1, MANF, DHX37, UBE2S, UQCR10, RPL38, RUFY1, CDK9, ERP29, RPS27, CCDC43, IKBIP, DIMT1, KARS1, SHMT2, SNX24, CCDC137, NDUFS3, CDCA8, PLBD2, PRMT1, ABCE1, DST, BUD31, HSD17B12, NOP14, TRIM63, FBXO30, STK38, CYCS, ITGAV, AGK, OS9, TXNL1, EDF1, G6PD, PTRH1, RABEP2, UBAP2, DAD1, DHX35, CTTN, EED, MRPL46, KRR1, SLC67A1, MRPL30, WDFY1, A2M, RBBP6, SMC4, POLR1B, RSRC1, CHERP, TAF15, EEF1D, PCBP2, GPS1, STX17, TMEM33, MRPS26, HMGN1, CUL4A, MCMBP, USP11, DDX23, DNAJB4, ITM2C, IWS1, FASN, KRCC1, MRRF, CDC16, CHD8, PIP5K1A, RPL7A, DNAJC3, FURIN, KIF22, TENT5A, RFC4, NBAS, GPATCH1, RFC1, PRDX1, GAPVD1, TUBA1C, CTSZ, DNAJC19, CTNND1, RPS13, POM121L12, EIF2A, MRPL32, ECM1, OGT, SBF1, PDGFA, RABL6, NDUFA10, DCTN5, NARS1, OPA1, SLC39A6, TMEM109, PRAF2, IPO9, SPATS2L, MTA2, NOM1, MRPS35, P4HA1, CLK1, AURKA, SEPTIN11, EIF2S2, CAP1, IPO5, SEL1L, MRPS22, UBE3C, RIPK2, PSMD5, RPL11, L1TD1, COPS4, ZNF638, HMGA2, PPP4C, STK38L, NFATC2IP, NKAP, POGLUT3, MCM6, MRPS7, PGK1, SFPQ, PLOD3, RRP12, CFL1, FAM20B, SCRIB, RING1, PSMC5, PRPF31, TUSC3, ANLN, CHP1, DAZAP1, PSIP1, PPP2CB, ZFYVE16, UPP1, PFKFB2, CDK2, EXOSC10, HSPA2, MRPS21, PEX14, LSM14A, NDUFS8, IGF2R, ATP5MF, COPS8, ILF2, DPP7, ATP6V1A, EIF3H, EDC4, H2BC12, GMPS, AP3B1, ACADVL, MRPS27, NDUFAF3, ARHGAP19, RPL28, PSMD3, CCNT1, ATP13A1, CAPZA2, ZDHHC6, SF3B1, NME1, SLC35B2, PLD1, GID8, NUP155, TOP1, PNKD, DTX4, AURKB, PELO, CBX5, VPS8, DDX6, LPCAT1, NSFL1C, TMC6, ARL1, ICAM1, RPL17, TEX2, TMA16, DOCK6, PPM1A, PRP4K, UGGT1, NDUFA13, NUBP2, GTF3C1, SF3B3, SDF2L1, CAPN2, PPP1R12A, UTRN, RIOK2, SMARCAD1, NT5C2, GLRX3, AIMP1, NDUFS2, KIF5B, NCLN, RAB2A, ATP5ME, SEC61A1, AIFM1, PSMB1, DNTTIP2, SNIP1, NDUFA5, PTPN23, WDR1, MED19, HNRNPA3, UBE2O, TM9SF3, BYSL, MRPS23, COPG2, ETFB, GANAB, C15orf40, MYO1C, RBM28, RPL5, MORF4L1, ARHGEF2, HSD17B10, VAPB, RAB18, C6orf120, CCT6A, PSMC2, ARL6IP4, GNAI3, ACTN1, PYGB, SDHB, PTGDS, IVNS1ABP, UQCRC2, ACTR2, ABCB10, PCNP, TRAPPC10, TMEM201, MEP1B, USP7, RAD50, EXD2, PAFAH1B1, COPA, NHLRC2, H1-5, MTCH2, TMEM165, STOM, LANCL1, PSMB3, IQGAP1, DHX15, MT-ATP6, RRAS, RPA3, RNPS1, EIF3L, NAPA, TSSC4, TSLIG3B, SEC61B, MTRES1, SLC25A1, FRYL, TNRC6B, DERL1, RPS27A, SLC12A4, ACTR1B, RPLP1, GAR1, POP1, KIF15, CD2BP2, DUSP23, RSL1D1, BAG5, SAP30BP, PRDX3, SCYL2, CDC20, ISCU, FAM133A, DCAF8, CCAR1, FOXRED1, CS, GOLGA3, ALDH18A1, MPDU1, COIL, PLEKHA5, SPTLC1, AHSA1, PHF5A, CMAS, PDIA5, CHST14, DDX17, PSMD13, OBSCN, KLC1, ANAPC10, BRD9, FLAD1, SLC2A1, CKAP2, EIF4B, CAMK2D, GATAD1, INPPL1, ASXL2, STAG2, ANXA2, HECTD3, PQBP1, COPB1, RPA1, SYNCRIP, RPL19, CWC22, SEC11A, MRPL37, G3BP1, IK, C1QA, MRPS33, BZW2, STT3A, IARS1, LPCAT2, RPL23A, MTA1, DDX1, MLEC, ZC3H15, FBL, CAD, AKAP8, KLF13, TAGLN2, AFTPH, ATP5F1C, SRSF1, NEDD4L, NFKB1, SPIN2A, AHNAK, AIP, PRPSAP2, XTBD1, GLYR1, NPM3, SLC25A5, PUF60, MITF, UBXN7, HSP90AB1, DPM1, ANGPTL2, SLC25A19, L1CAM, FNDC3B, EIF2AK2, DUSP11, ZC3H13, TMX3, HSPE1, HNRNPC, CPSF6, MRPL39, SLC25A12, JMJD6, BAG3, RPS9, RCC2, RPN2, H1-10, EIF5B, ERP44, EBNA1BP2, MRPS16, SRSF7, EMD, GTF2B, RBMX, NFATC3, TRIP12, TIMP3, ABHD12, NES, RRAGB, SURF4, THBS1, UQCRQ, TUBB6, ZRANB2, DNAJB12, SNRPC, TUBB2A, ARF6, CKAP4, HAT1, SFXN1, RACGAP1, TSR1, RPL34, ATP5PO, TMPO, CCDC47, AUTS2, SRFBP1, LACTB, ACSL3, DDOST, BCKDHA, TACO1, NOL12, MTDH, MBOAT7, PMEL, SRPRB, SKI, HEXIM1, RTF2, LIAT1, VAPA, CDC37, H2BC11, MRPL17, SLC30A7, NDE1, ARHGAP32, SEMA3B, COPB2, MRPL55, CP, LBR, AURKAIP1, HSP90AA1, MLH1, ITGB1, GTPBP4, TERF1, LSM3, AKAP11, MFAP1, C3, RPL35A, ETHE1, HM13, ME2, TAF8, KCTD17, ATP5PD, INCENP, CLPX, MOGS, CIAO2B, TUFM, ISG20, SUPT6H, SMARCB1, RPS4X, RPS7, MCAT, ACTB, RPP30, MRPS2, PIP4K2B, TJP2, PSMA4, WAC, FRMD4A, TSLIG3A, TIMMDC1, MSH6, TFB2M, TOP2A, PPIP5K2, UQCRC1, FGF2, SEPTIN10, SKIC8, FAU, INPP5K, CACYBP, NOTCH2, EIF3F, MRPL28, HADHB, HMGA1, E2F7, PPP1CA, QPCT, RPS24, RTCA, EIF5A, BCLAF1, AGPS, SPINDOC, ROBO1, NR2E3, UMOD, AP3M1, RBBP4, YIPF3, CNIH4, GEMIN5, EN1, NPM1, CACTIN, NUDC, CPOX, SLC25A32, PPP2R1A, TRMT10C, ESYT2, TNIK, SPTBN1, SMARCC1, LUC7L3, RBM27, RPS16, DDX41, ARGLU1, NPLOC4, DARS1, DYNC1LI1, SLBP, VDAC2, MICOS13, TRIM28, FUS, INF2, TCP1, STT3B, MRPL51, CCT8, LRRC59, COPRS, HAX1, ERLIN1, USP9X, WIZ, TAF4, RNF213, EXOSC6, RRP36, RPL29, PNPLA6, PIP4K2C, PPM1B, PDIA4, ANO10, ST13, HNRNPA1, EIF2S3, NAP1L1, RFC3, DRG1, CANX, SOAT1, CWC25, TXNDC12, PRPF6, EEF1A2, MRPL22, MGST3, PTCD3, PLEKHN1, ALDOA, KCTD2, CCT3, PRDX2, YWHAQ, CYP4F3, ZBTB9, EXOC3, DUSP2, PPP4R2, SLC1A4, AKAP8L, PFKFB4, NUSAP1, PSMD1, ATP5MK, PFKM, SMARCD2, LONP1, CRTAP, MRPL38, SEPTIN9, PDHB, RSBN1L, TYK2, CYFIP1, ANKH, MRPS11, SFXN3, LGALS1, MRPS5, RPL36AL, GFPT1, TIMM50, RNF123, POLR2A, RERE, ATP5F1B, DYNC1LI2, HBD, SRP14, RPL21, PSMD11, TRAP1, ATP6V1G1, LENG1, STIP1, MAGT1, DYNLL1, DDX49, PSMC3, ESYT1, PDIA6, SLC38A10, GTF2E2, RARS2, GMPPA, CCNK, SRRT, RNMT, ST3GAL2, COG3, SART1, NSRP1, RPS19, APMAP, GPX4, ARPC4, GNG12, DNAJC16, MRPS28, SPTBN4, SLC39A10, SKP1, FKBP2, PSMB6, PPIB, KDM6A, RALA, HMGB1, RAB21, MAP3K7, SRSF6, CNOT12, EEA1, TMED2, HACL2, RPS8, MPHOSPH10, PCOLCE2, SEC13, YIF1B, RPS10, XPO1, CGGBP1, SREK1, ABCD3, FAM50A, MYCBP, GALNT2, PPP2R5C, VPS16, SLC27A4, ZFPL1, RUVBL2, IMP3, NTPCR, FKBP8, CLK3, SERPINE2, INO80B, NHERF1, MRPL11, VPS35, PSMD7, HNRNPUL2, TRA2B, MYO18A, MRPL14, C1QB, PARP1, TXN, SCAMP3, MACF1, MLF2, ERC1, PSMA2, NDUFA9, EEF1G, COPS2, TJP1, AHCY, TET2, DCTN3, EARS2, MSH2, RANBP2, RPL10A, NR4A3, MRPL20, ACACA, RBM5, KCTD5, YWHAE, EIF3B, CTNNB1, GLUD1, HSDL2, GTF2F1, TK1, PAF1, PRUNE2, PSMB5, CD44, AGPAT1, SLC27A1, MRPS24, LYAR, ALDH3A2, PHB2, BPTF, ERGIC1, SNRPB2, PSMC4, WDR83, RPS25, HSPA8, YBX1, JAK1, NAP1L4, THBS2, LPGAT1, SRSF5, ASPH, STIM1, BCS1L, SRRM1, GTF2I, TFAM, LMAN1, SSR3, ACO2, BCKDK, GSTK1, CDH2, ERGIC2, SCP2, CSE1L, NCKAP1, LDHA, NSUN5, LRPPRC, ABCD1, PBXIP1

Column: LSA-2022-01377_SdataF2.2.xlsx-unprocessedMSData3_Figure2A-Gene_Symbol
Genes (1745): SLC39A14, ARF6, RBBP7, ANXA1, CROCC, PSMB1, AGPS, FASTKD4, EIF3A, ARL1, EIF1AY, LRPAP1, EXOC3, GDF15, DNAJC9, TUBA1A, DYNC1LI2, PTBP1, RAD50, PRKAR1A, FIP1L1, SF3B2, SLU7, GART, SCAMP3, MRPL17, DCTPP1, EIF2S1, HNRNPD, SLC9D1, MAP4K4, SLC39A10, IRS4, EML6, USO1, NFKB1, RTF1, NCLN, RBM34, DOCK7, YWHAB, CTNND1, RPS12, PSMD3, SF3B5, ERGIC1, SEC61A1, PABPN1, RPS28, MRPL43, PSME3, DDX23, IQGAP1, POLDIP3, PIK3C3, ETHE1, ZFPL1, SLC4A7, SPRYD7, TPP2, BSG, MRPS34, NDUFB10, RCN2, SNRPF, MDN1, RPN1, ALYREF, SEPTIN11, GALNT2, HMGB1, PPIL4, RRP7A, PSMD11, FAABTP, ARL6IP4, RFPL1, PPIL3, SNRNP27, NUBP2, MCM5, PPM1A, DHX16, GIGYF2, GPX4, PPM1B, HNRNPA0, ATAD3A, IPO5, PPP6C, MRPL34, RNF20, PSMA2, SRRM1, RPS3A, FAM89A, WASF2, ATG2A, EIF4G1, FOXP4, RPL6, PPP4C, DHX15, LRRC1, IMPDH1, ACTC1, ATP5PB, SLC39A7, SMCHD1, TMF1, QPCTL, SP100, NTPCR, GTF2B, PSMA6, UQCRC1, SLC35B2, RPL11, FLNA, SNTB1, PPIA, TYK2, DNAJA1, POLR2E, HNRNPUL1, MACROD1, SPTBN1, PSMB5, NFKB2, GNB1L, ENO1, G3BP1, TICRR, CSRP1, EIF3D, LSM10, BMS1, LRCH1, COX6C, HNRNPUL2, GPN1, PFKFB4, GLRX5, RPL4, NF2, CARS1, ARPC4, SLIRP, CANX, PABPC1, ARHGEF10, PSMA7, NOP2, EIF1, SMNDC1, RANGAP1, MRPS22, HDAC6, CKAP4, SEPTIN7, TUBB4A, POLR3F, DBR1, ALKBH5, U2AF2, CCT5, SYF2, HNRNPH1, SNRNP40, GADD45GIP1, GHDC, NUDT21, EIF2S2, STK38L, LAMB1, EEF1G, RBM28, ATP5MG, NDUFS8, LTV1, NUP93, MTHFD1L, CCT3, SLC25A29, NR2C1, MRRF, ACOT8, PSMB2, CDC5L, TXNDC12, PEX14, CTR9, GNA11, RPA1, STRAP, UBE2G2, AFG3L2, LMNA, ARHGAP21, PPFIA1, PSMC1, SEMA4C, CSNK2A2, EIF5B, MAPKAPK5, SLC27A3, RANBP10, KIF22, AHCY, SLC25A3, SKI, ECM1, ELF2, EPB41L2, TFB2M, RPL28, LARP1, CKAP5, MRPS7, IARS1, NOP58, FTO, GTF3C5, RPLP1, PARP1, TRPV4, TPP1, DPEP3, NAT10, PSMA3, WDR11, GOLGA3, SCD, BRCA2, ERGIC3, SNIP1, ATP1A1, HNRNPH2, PPA1, PRUNE2, ISCU, PCBP2, NUMA1, LRPPRC, HNRNPF, ZWINT, CWC22, LZTS1, ABCD1, HDAC1, ZNF24, WBP11, ZRANB2, BAG2, TIMM44, CHD8, CDIPT, PYGB, SF3A3, ATP5F1B, RPL22, WDR83, C5orf24, MYCBP, DPF2, KRT6B, TEX2, DCTN1, CTSC, GANAB, FOXRED1, MRPS11, TIMM50, SLC16A6, WIZ, JAK1, NUP153, LUC7L2, C1orf141, PDLIM5, KIF16B, LRRC59, PFN1, ATP5PD, ARAP1, RPL23A, PLCH1, FGF6, SLC2A1, SPEN, SMC4, PDLIM4, FHL2, POLR1D, PIP4K2C, SYNCRIP, MIA3, STT3B, SNRPC, KTN1, CRYBG3, TAF12, EMD, AKAP8L, PSAP, CALR, EIF2A, CISD3, MAPK1, NDUFAF4, TACC1, IDH2, ACLY, ARF3, CPSF2, ACTN4, SLC7A5, PCYT1B, NDUFB6, SNRPB, RPS19BP1, SMC3, NONO, ATP5PF, CDK9, GTF2F1, PSMD14, ATAD3B, MRPL54, PRKCSH, RAB21, XPO5, CEP43, RPL26, AURKAIP1, BOP1, POLR2B, RELL1, NIT2, SH3PXD2B, MRPL28, SLC1A4, RAB2A, RNF2, ZBTB24, DDX6, SUPT16H, MSRA, NSUN5, ITGB1, AKR7A2, HNRNPK, GFM1, TUFM, TMEM33, CLCC1, TPK1, G6PD, THBS2, EPRS1, PSMD4, EIF4A3, ACBD3, SLC25A11, HLTF, ACTR1B, KIF23, RAC2, TXN2, TAF4, CISD2, ACACA, LGMN, AGPAT1, PCID2, CMSS1, ZC3H13, LSM3, AHNAK2, RPS14, PSMB6, NAP1L1, XRN2, CAPG, GTF2E2, DMXL1, WDR77, ARPC1B, SRRM2, GSPT1, CBLN1, PDIA5, ACSL1, APMAP, PPHLN1, PRMT1, CARS2, ALG1, DPP7, RPS5, LSG1, P4HA1, ABCF2, AHNAK, MPHOSPH10, CCDC88A, EIF4E, KCTD17, ESYT2, B3GAT3, RPN2, NEDD4L, CDK11B, LRRFIP1, GTF2F2, UBAP2L, IFI16, HDAC2, PRCP, BCLAF1, GMPPA, RPL18, ATL2, HEATR5B, MRPS17, PSMC3, SNRNP70, ATP5MF, WDR26, RUVBL2, APEX1, ATP6V1A, RAB5C, TXN, PSMD10, PRSS1, HSPB1, CXXC5, RPS2, FIS1, ANKS1B, ABCD3, NRAS, TRMT112, PPM1G, PPP2R1A, CALN1, NPEPPS, VPS13A, DNAJB6, SF3B1, CNP, EHD1, MAN2B2, PSMD8, NUP155, DNMT1, AGL, OTX1, USP15, AURKA, SLC4A1AP, CCT7, IK, GPATCH1, RCC1, ICMT, TBL1XR1, LDHA, RPP38, NDUFS7, LRCH3, SPTAN1, OGT, VIM, MRPL21, ZGPAT, DDX3Y, CNRIP1, POLDIP2, PSMC5, NOM1, OPA1, PRC1, MRPL47, RPL10, LANCL2, NDUFAF3, RPL12, RPS15A, SNW1, SYT4, PTPN11, NPM1, VAT1, CPSF7, DAZAP1, OS9, MYBBP1A, YWHAE, TUBG1, DCTN2, SNRPD2, EXOSC7, ROCK1, KRT10, ACTR10, ANKFY1, TNXB, NAA10, PURB, NSRP1, SH3BP4, PKM, MKLN1, GRB2, TSSC4, RARS1, GTF2IRD2B, MTA2, MRPL39, RBM10, AK3, MAGT1, CCDC137, MRPS16, FUS, RCC2, FAM133A, MRPL33, SNRPD3, S100A10, MRPL19, RAB18, HAGH, YME1L1, TAF15, MANF, UBXN1, UGGT1, ACTR1A, RPS3, RAB13, ESF1, RNF40, RPS23, PDIA4, PLOD1, ZC3H4, NHSL1, ACAT1, DDX1, TK2, RPL13A, TFIP11, CHID1, MOCOS, KRCC1, PSMD2, USP11, UGT8, LUC7L, PNO1, FAM91A1, MRPS2, SLC7A11, PRKRIP1, PLAUR, SFSWAP, TRIP11, BYSL, LSM14A, SLIT2, ME2, SNX8, GALNT1, EIF3B, RSRC1, CTSA, TMED2, CNOT1, BABAM1, RTN4, EXT2, INO80B, H1-2, EFTUD2, SUCLG1, AFTPH, USP9X, SART3, MAN1B1, RBBP6, EEF1A2, EIF3F, SNRPB2, PLBD2, GNL2, PROSER1, MOB2, ABCB7, COPZ1, RNH1, MOGS, MTDH, PTPN1, YWHAG, CSK, PRPF38A, SLC25A12, MGA, PSMD12, DEK, MRPL22, HSD17B11, RHBDF1, PSMD7, MYH10, CCDC43, FKBP1A, AHCYL1, SPACA3, DSTN, RBM25, ANXA6, AP3D1, RPS8, HINT1, PPIL1, LRRFIP2, RBMX, RAB11B, PHF5A, CPOX, NALF2, RP9, DDB1, SPINDOC, FRG1, LSM14B, CCDC47, YPEL5, NUCLEOLIN, KRT16, DDX49, SART1, HSPA4, DPM1, VAPA, ISG20, GUF1, MYOF, GRSF1, ADSL, SFPQ, RBIS, EEA1, NDFIP1, AIFM1, MTRES1, SGCB, SLC25A10, LEO1, NAPB, CAPN2, FTSJ3, SNRPD1, UGDH, RPA3, MYO1C, TFAM, GOLIM4, MRPS27, PPP1CC, METTL9, TSLIG3B, MRPS21, MRPL18, HUWE1, ALDH1B1, SYNRG, NDUFS3, RTF2, DNAJC16, TUBA1B, IVNS1ABP, NUDCD1, SEC24C, PAAF1, RERE, ZFYVE16, CAD, CCDC50, UCK2, COPG2, MYL6, DOP1A, CLPB, PELO, CEP170, WRNIP1, DHX35, MYO1B, COPRS, RPS4X, BRIX1, SERPINH1, FAR1, PIP5K1A, LGALS3BP, CARHSP1, MLEC, COPS2, TUBB2A, PSMD6, FYCO1, RRP12, NEK3, EIF3H, PSPC1, PSMC2, MRPS25, IL1RAP, HNRNPA2B1, PREB, RPL23, PRPF8, PHLDA1, PYGL, SEC22B, SF3A1, EIF2AK3, MCC, RAN, C1orf35, AMD1, TMEM214, ARFGAP2, PES1, CLIP1, SLITRK5, POLR2A, TMED9, CCNK, RPL21, SDHB, KIF14, NR4A3, HSPBP1, ARF4, ERP44, SETD1A, PFKFB3, SREK1, ALDH3A2, EIF3M, NUP160, DHX9, SOAT1, GFER, KRT9, RIF1, STEEP1, EMC7, HSD17B12, FBXO21, LUC7L3, MAX, ADRM1, FBXL12, MRGBP, SKA1, CWF19L2, MITF, HSDL2, POLD2, EIF4A1, PYCR2, FIRRM, MTHFD2, SMC2, PDIA6, AMFR, DNAJC10, SIRT3, CHP1, TMX1, DCAF7, MORF4L1, GTF3C4, PGRMC1, RPSA, CGGBP1, PSMC4, DIDO1, TFB1M, UCN2, ZCCHC17, GDI1, GLYR1, ATP5ME, HTRA4, CYC1, IKBIP, EIF4B, FAM204A, SKIC2, HSBP1, PSMD1, RBFA, HMGB2, EN1, SARNP, CNPY2, CACTIN, AHSA1, COX20, COPB2, TMOD3, TET2, EIF2AK4, DHX36, TECR, NASP, KIF4A, MRTO4, KMO, ERGIC2, GSN, RNF213, COPB1, PMPCB, MPV17, SORD, POU3F2, NUDT16L1, EMC1, MRPS31, FARP1, GPD2, RAB32, EIF3E, FGF2, UBL4A, RPS13, DDX56, RPS7, DUSP23, GLUD1, EIF3G, XRCC6, SLC3A2, PNPO, BBX, AIP, PAX4, CWC25, MRPL41, PHC2, SUN2, PHF6, NOSIP, MORF4L2, MAGI1, CALD1, PLOD3, ERH, NSA2, DNAJC19, TSLIG3A, FAM32A, NPM3, INF2, CDH2, UBE2I, ZC3H15, RPL30, CLNS1A, ABHD12, TRIM21, PABPC4L, MYL12A, STOM, TMEM201, RBM6, NOS1, RAE1, DNAJA2, NCAPD2, KCTD2, CAND1, POLR2I, IGF2R, USP16, TCOF1, ZBTB9, RFC2, CAPNS1, CCAR1, TSR1, DNAJC13, KRT1, VCP, GXYLT1, SNX24, SRP68, COPS6, CAPZA1, SEC11A, NUFIP2, CLK3, STT3A, CCNL2, AP3M1, CCT2, COXFA4, TNRC6B, SET, UPP1, TRIM4, SLC25A19, IDH3G, CPSF1, SERBP1, ANLN, CCDC59, SLC6A19, SOX10, IWS1, MAPK6, IDH3A, PDAP1, PSMB4, RCN1, EEF1A1, CDC23, GGH, COL15A1, LANCL1, TRAPPC3, PRDX6, C1QB, MRPS18A, ATXN10, CBX4, IPO7, EIF4H, AGK, LRCH4, OR6C1, ACSL3, PQBP1, KLC2, RPL24, GAK, MRPL24, KDM1A, SSRP1, CERT1, ALDH18A1, CTSD, MRPL15, CTTN, RPS4Y1, CDC37, THRAP3, ACOX1, COPS7A, COPS3, LPGAT1, ELOVL5, STAG1, ABCE1, SND1, EIF5A, MRPL50, CHERP, SLC25A22, COPS8, ARFGEF2, ATP6V1B2, OAT, SETMAR, EEF1D, NOP14, UTRN, DTYMK, CD44, ALDOA, DPY30, PPP2R2A, THEM6, LARP7, CCDC6, POLD3, UCKL1, GATAD2A, ZBTB8A, MRPL53, LETMD1, EIF3C, MRPL1, NPLOC4, DCXR, TAB2, SLC39A6, GAR1, TPR, QPCT, CPSF4, NT5DC2, SEC61G, DMXL2, SRSF5, ARHGAP32, HTATSF1, RPL19, MRPS6, DDX17, LGALS1, RBBP4, YY1, SAP30BP, ACAP2, BTF3, RAI1, SMARCE1, ADISSP, UPF3B, GAPDH, VWA8, GFPT1, P4HB, EZR, STK38, DIMT1, CRKL, ZNRD2, TOX4, CPSF6, PCBP1, TMEM161A, FEN1, RPL7A, FXR1, COPS5, PAK4, MRPL32, COPS4, SLC25A5, EDC4, CLK1, TIMMDC1, C3, SRFBP1, ARHGEF2, ESYT1, FLII, CCT4, LRRC47, CHD4, MYO10, SLAIN2, CHD3, EWSR1, MBD2, RNPS1, AURKB, TOR1AIP1, C19orf53, CCDC124, NES, DYNC1I2, DDX5, TRAP1, RRP1B, RPLP0, PSMA5, RABGEF1, RACGAP1, RAB3IL1, MCM6, SON, DSN1, ACOT7, THOC2, CS, RPS27, CD99, PRPF6, DNTTIP2, RNMT, UBIAD1, SPTLC1, RBM5, AKAP11, MRPL4, RPP30, FZD3, GPHN, KPNB1, FAU, EEF1B2, TIMP3, NUMB, PFN2, MRPS23, SEC61B, HADHB, GNPAT, KATNA1, RPS21, PBXIP1, PRPF19, UQCRQ, MTA1, SMARCA5, ERP29, CLPX, MRPS18B, RAD21, MSH6, STIM2, MAT2B, MTMR14, TMX3, DNAJB14, ROBO1, NUSAP1, HAX1, STK24, SRSF1, SDCBP, RAB5B, IARS2, DUT, SURF4, GEMIN5, GNS, NIN, CMC2, CALU, CCNB1, BAG3, PDGFA, PDIA3, KLF13, GMDS, TUBB3, FAM76B, WARS1, PRDX1, RBM17, ACTL6A, MCM4, TK1, NOLC1, HACL2, PARK7, SMC1A, PRPF31, NME1, NAMPT, RPLP2, DARS1, RPS6, HNRNPA3, RSRC2, COPE, APPBP2, ATP5F1A, NT5C2, CORO1C, DDX41, TXNL1, HSP90AA1, API5, SLC25A4, PRPF38B, PAF1, NDUFS5, ACTN1, RABL6, E2F7, ZEB2, SEPTIN9, CCT8, HPX, NQO1, TUBB4B, MPG, MYH9, TLE3, USP48, TAB3, FLAD1, H2AZ1, RPS18, RINT1, TMCO1, NDUFA10, DDX42, HDHD3, PPP1R10, H1-10, GCDH, APEH, ITIH3, TXNDC9, CAPZB, STIP1, UQCRC2, HIGD1A, EXOC2, CDK1, MMS19, PATL1, LRP1, SRGAP1, SF1, PRKDC, IMP4, ATP5MK, MRPS9, CEP72, RNF25, CHCHD1, GREB1, HADHA, NOC4L, KCTD5, POP1, SFXN1, SEPTIN6, HSPD1, MRPS26, PRPSAP2, ZNF706, SLC25A6, HNRNPU, CIT, NDUFA5, DYRK1A, HDLBP, RARS2, MYO18A, GPS1, MRPL13, DHX8, ATP6V1G1, TARDBP, CHD1, SF3B3, RHBDF2, WTAP, SDHA, DYNLRB2, NSUN4, BOLA3, SRP14, PLS3, DAP3, ACTB, PPP1CA, U2SURP, ARMC8, PMEL, SEL1L, DNAJB11, CLPTM1L, CDK2AP1, PTS, ACOT9, BRD9, PTRH1, PRR3, DGCR8, TRMT11, MYO5A, RPS20, LARP1B, HMGA1, RALA, CDC27, NSFL1C, EDF1, ADNP, MATR3, CRIPT, CMC1, ANXA5, HEXIM1, KHSRP, LBR, MBD3, KRR1, SLC25A46, SRSF2, ACADVL, SPIN2A, NCKAP1, C1QBP, GSTK1, ASPH, ARMCX3, FAM50A, ZNF593, MRPL12, SLC1A2, TPM4, EIF3J, RTKN, HNRNPM, PPIB, RBMX2, RPS11, PGLS, HSPE1, GAS2L3, PPFIBP1, FKBP3, ZNHIT6, TIMM21, MT-CO2, PSMC6, ECHDC1, KARS1, RPL27A, DBT, ACTR3, MTRFR, PHB2, CAMK2D, HSP90B1, LGALS3, XPO1, MRPL38, VWA1, CBX8, SRSF11, PIP4K2A, POLD1, KPNA1, MSL2, ABCF1, YBX1, CLMN, SF3A2, MRPL14, RPL13, CLTC, DRG1, PPP6R3, HMGXB4, CSNK2B, NOL7, SORT1, YWHAZ, SPIN1, SLC25A13, VDAC2, SMARCB1, DCTN3, CSNK2A1, GTF3C3, NUP210, RPAP3, FAF2, RIOK1, PITHD1, TRABD, SLC27A4, FNDC3B, PRPS1, ALDH8A1, CEP350, MBP, TCEANC2, TTC7B, UNC45A, MCM7, SEMA3A, PRAME, SNRNP35, NACA, PHGDH, RPS27A, RPL31, RAB14, HK2, UTP20, RSBN1L, SNRPA1, ZNF207, EIF3I, SUB1, SRPRB, EPB41L3, PRDX2, MAP3K7, DDX39B, CARM1, OGFR, DDOST, GATAD2B, SLC4A2, KCMF1, PRKG1, KRT2, PGAM5, GPNMB, PFDN2, MFN2, EIF3L, DHX38, SCYL2, CYFIP1, RBM27, AIMP2, DDX3X, TNPO1, RBM39, SNTB2, MRPL49, CYP3A43, CTNNB1, AP2A1, PLEKHA5, HDAC3, DYNC1LI1, ANKRD28, COPG1, SNRPE, GTF2I, SLC25A1, ARCN1, PRRC2A, MCM3, TMED10, KIF5B, PRP4K, HSPA9, DUSP11, DHCR24, PRDX3, TRMT10C, PUF60, CFL1, PIN4, SDF2L1, STIM1, TRIM33, RPL35, ACBD5, FHOD1, TACC3, SMARCC2, ATP5F1C, UBR5, MSH2, CYCS, ATP5PO, SMARCD2, KIF11, TMA16, HSPG2, PRMT5, LSM4, LIMA1, NUCB1, PCMT1, RANBP9, FANCB, HSPA8, ATXN2L, MRPL48, TRIM63, TRIO, SRRT, ILF2, TRPT1, FKBP8, TENT5A, MRPS5, OTUB1, IMPDH2, SNRNP200, CD109, CCNT2, RBM33, PDE12, SKIC8, CMAS, USP7, MFAP1, PFKFB2, TAGLN2, SLAIN1, KPNA3, NKAP, LSM11, DCD, GPATCH4, IPO8, LMAN1, TRIM28, TAF2, RPL17, TXNDC5, ECPAS, EIF2S3, TUBB6, POLR2H, POLR2J, CD2BP2, TTC28, UBR4, KIF2C, FARS2, AP2M1, SRSF3, BRCC3, DDX54, EPB41, LAMC2, ATP2A2, CTSB, NOP56, SCCPDH, MED19, MRPS24, RPS25, JMJD6, CDC42EP4, USP39, PTCD3, RBM3, GID8, RPS19, DPY19L1, OBI1, MIMS1, UBA1, TJP1, RPL29, LMF2, EIF4E2, PSMD5, RPUSD3, TMEM109, CIRSR, ETFA, CANT1, HNRNPA1, PCNA, ACADM, RRP36, HSP90AB1, HSPA5, DDX46, SSR4, RAVER1, EXD2, ASXL2, MAP4, HSD17B10, CLSPN, RPS9, SUMO1, CDK2, CUL4B, CNN3, NSF, ROCK2, HSPH1, NHERF1, MMP2, PHB1, PTPN23, GPX8, TUBB, PFKP, ILF3, SDF4, KPNA2, RSF1, PRPS2, RPS15, CHTOP, DNAJC7, XRCC5, HIRIP3, TBC1D10B, SEMA3B, TBC1D16, MTCH2, EEF1E1, ECD, TOP1, BUB3, DPP9, CDC73, ANXA2, PSMA1, MRPL44, VPS16, RPS16, DHRS7B, P4HA2, DCTN4, SMARCA4, CIRBP, DCT, CDK12, MTCL2, SCO1, SKP1, MLH1, CAP1, MRPL46, AK2, YTHDF2, LIN7A, BUD31, SFXN3, CAPZA2, CCNT1, PPP2CB, WDR7, DNAJA3, RPS24, UFL1, MTA3, COPA, TACO1, TCP1, AFG2A, SMARCC1, RPS10, CTPS1, MTHFD1, UBE2D3, GCLM, SQSTM1, VPS33A, TPM3, CDC42SE1, TIMM13, RFC4, PSMB3, COIL, WDR82, SUFU, MGAT2, EXOSC2, GNA13, TRIM32, MRPS28, SF3B4, GSTO1, AAR2, GOLGA2, CCDC97, IDH3B, ACP1, ABI1, TM9SF2, MTPAP, SPAG9, FAM20B, ERLIN1, GLRX3, EIF4ENIF1, CSRP2, DHCR7, TAB1, HBD, SSB, CTSZ, TKT, MEPCE, CRTAP, OTUD4, AP3B1, FRYL, H2BC12, SCRIB, FBL, SSR3, PPP4R2, GNL3L, RANBP2, PRPSAP1, CCT6A, FASTKD2, HEXB, SLC75A1, SHMT2, RAB3IP, PSMD13, RPL38, NDUFS2, BCKDK, THBS1, RPL37A, NVL, TMPO, LYAR, MMP14, H1-5, CHAMP1, CTNNA1, CAPRIN1, HNRNPL, QSOX2, L1CAM, RPL27, SPIN3, DYNC1H1, MAT2A, LENG1, NARS1, INCENP, SLBP, PAICS, ARGLU1, RPL9, FASN, EIF3K, SVIL, GMPS, TCEAL2, MCM2, COX17, KCNH3, OGDH, PSMA4, SLX9, EEF2, UBE2L3, RUVBL1, LAMTOR1, SSR1, POLR1F, PDCD10
